Paper: PMC10352105
Gene lists read by software from the paper's tables and supplementary files (Rummagene). Names were converted to human gene symbols, whatever the organism studied; row order is not kept.

Column: Table_1.xlsx-Sheet1-Unnamed_2
Caption: 20 m6A regulators across 33 cancer types were obtained from previous study (17) ( **Supplement Table 1**)  Click here for additional data file
Genes (20): ALKBH5 FTO HNRNPA2B1 HNRNPC IGF2BP1 IGF2BP2 IGF2BP3 METTL14 METTL3 RBM15 RBM15B RBMX VIRMA WTAP YTHDC1 YTHDC2 YTHDF1 YTHDF2 YTHDF3 ZC3H13
